Paper: PMC5898006
Source: Rummagene, which extracts columns of genes from supplementary tables. Genes are given as human symbols even where the study used another organism, and not in the table's order.

Column: 12014_2018_9192_MOESM3_ESM.xlsx-NR_vs_TR-Unnamed_3
Caption: proteins between the three groups of responders (Additional file 1: Table S1) (Fig. 4a), **3**  Additional file 3: Table S3. Proteins differentially expressed between NR and TR
Genes (232): A2M, ACAN, ACOX3, ACSS1, ADNP, ADSL, AFG2B, AGL, AGT, AHCYL2, AK3, ANAPC4, ANXA5, ARF4, ARHGEF6, ARID1A, ARPC5, ATP2B4, ATP5F1C, ATP6V1C1, B3GALT5, B3GNT7, B4GALNT2, BABAM1, BLVRB, BPGM, CALML3, CARS2, CASP14, CAVIN1, CAVIN3, CCDC9B, CES1, CHD1L, CHLSN, CLCN3, CLDN7, CLTB, CNNM4, COL5A2, COMMD4, CSE1L, CST4, CTPS2, CWF19L1, CYP2S1, DEK, DMBT1, DPYD, DYNLL1, EIF6, ELOB, ELP1, EMC4, ENDOD1, ENGASE, ENPEP, ENSA, EP400, FAM50A, FAM91A1, FASTKD2, FBN2, FBXO7, FERMT1, FKBP11, FMO5, GADD45GIP1, GCLC, GLTP, GNB1, GNPDA1, GRB7, GTF3C1, GTF3C4, GTF3C5, GUCY1B1, GYS1, HARS2, HBA1, HBB, HBD, HBG1, HERC1, HLA-B, HLA-C, HLA-DRB1, HNF4A, HNRNPA3, HPRT1, IFT122, IGHMBP2, IMMT, INPP5D, INTS8, IPO9, IRAG1, ITGA3, KIF21A, KLK12, LAMB3, LAMTOR1, LAP3, LPP, LSM12, MAGT1, MAN1A2, MAP2K7, MEST, METTL13, MGAT5, MMP12, MMP7, MORN1, MSN, MT-ATP8, MT-ND5, MTHFD2, MTR, MYADM, MYL1, MYOF, NAE1, NDUFA12, NDUFA13, NDUFAB1, NDUFB10, NDUFB4, NDUFB7, NDUFB9, NDUFS2, NDUFS5, NDUFS7, NDUFV1, NHP2, NMNAT3, NRM, NSUN4, PALLD, PBDC1, PCK1, PCMT1, PDLIM3, PDLIM4, PGGT1B, PHIP, PLEKHO2, POLR2C, PPAT, PPIH, PPP1R12C, PPP6R3, PRAF2, PRKAA1, PSPH, PTGES, PVR, RAB10, RAB11B, RAB5A, RAB5C, RAB8A, RALGAPA2, REEP5, REXO2, RHEB, RIPK3, RPL11, RPL18A, RPL21, RPL22, RPL23A, RPL27A, RPL7, RPS11, RPS13, RPS16, RPS18, RPS25, RPS8, RPS9, RRP7A, S100A16, S100A4, SCAMP2, SCEL, SEC11A, SEC13, SERPINB7, SGCD, SH3GLB2, SIRT2, SLC12A2, SLC25A33, SLC4A1, SLC5A6, SMC4, SNRPF, SNX3, SPTA1, SSB, STING1, STRN, SYNPO, TF, TGFB1I1, TGM3, THOP1, TMED3, TMED9, TMPO, TMX3, TNIK, TOP2A, TPM3, TRAF2, TRAPPC5, TRMT61A, TRPM4, TSEN34, UBA2, UBR5, UTP18, VIM, VKORC1, VNN2, VPS50, WDR5, XPO5, YTHDC2, ZDHHC20, ZNF22

Column: 12014_2018_9192_MOESM4_ESM.xlsx-PR_vs_TR-Unnamed_3
Caption: From that, we were able to identify **4**  Additional file 4: Table S4. Proteins differentially expressed between PR and PR
Genes (397): ACP2, ACSS1, AGL, AGRN, AIFM2, AK3, AKAP9, AKR1B1, ALOX15, ANXA1, ANXA5, APCS, APOBEC3F, APPL2, ARHGEF6, ARL8A, ARPC3, ARPC5, ASPH, ASPSCR1, ATL3, ATP2B4, ATP2C1, ATP5F1C, ATP6AP2, ATP6V1C1, ATP6V1G1, BAG3, BASP1, BCAS2, BGN, BLOC1S2, BLOC1S6, BRAT1, C17orf75, C1QA, C1QB, C1QC, C1S, C2orf72, C6, C9, CAB39L, CACNA2D1, CALD1, CALML3, CAV1, CAVIN1, CAVIN3, CBFB, CBR4, CCDC90B, CD14, CD276, CD2AP, CDH1, CDHR5, CDK6, CEMIP2, CES1, CGNL1, CHD9, CIAO1, CIRBP, CKMT2, CLCN2, CLCN3, CLDN3, CLIC4, CLU, CMSS1, CNN1, CNN3, CNP, CNPY4, COL1A1, COL5A2, COPS7A, CPD, CPVL, CRK, CROCC, CSE1L, CSRP2, CSTA, CTHRC1, CTNNA1, CTNND1, CTSA, CTSH, CTSZ, CYB5R3, CYBC1, CYBRD1, CYGB, CYP2S1, CYP4X1, DAB2IP, DBN1, DCN, DDX56, DERL1, DHRS1, DLG3, DMBT1, DNAJC8, DNTTIP2, DPYD, DPYSL2, DPYSL3, DSG2, EARS2, EBP, EHD2, ELMO1, ELP1, EMILIN1, ENSA, ERBB2, EVPL, EXOC4, EXOSC3, FAM9B, FARP2, FBL, FBLIM1, FBLN1, FBLN2, FERMT1, FHL2, FHL3, FKBP11, FKBP7, FKBP9, FMO5, FNBP1, FSCN1, FUT8, GAA, GALNT3, GALNT5, GANAB, GBP2, GFPT1, GGT5, GLIPR2, GNAI2, GNAS, GNB1, GPC1, GPC6, GYS1, HARS2, HECTD4, HEXIM1, HIP1R, HLA-B, HLA-DRA, HLA-DRB1, HMGCS1, HOOK1, HP1BP3, HPF1, HPRT1, HSD17B12, HSD17B8, HSPA1A, HTRA3, HVCN1, IARS1, ICAM1, ICAM3, IFT122, IGF2BP1, IGHMBP2, IKBKG, IL4I1, ILK, IMPDH1, IQGAP2, ISLR, ITGA5, ITGAV, ITGAX, ITIH5, ITPR3, KANK2, KCTD14, KDSR, KRT6B, LAMP1, LEMD2, LGALS1, LGALS7, LIMS1, LPCAT2, LPP, LRBA, LRP1, LRRC57, LTBP2, LTBP4, LUM, MACROH2A2, MAGT1, MAN2B1, MAT1A, METTL13, METTL3, MFAP2, MFF, MGAT5, MMP2, MPC2, MPG, MRC2, MSMO1, MSN, MT-ATP8, MTR, MXRA5, MYADM, MYL1, MYL9, MYLK, MYO1G, MYO5A, MYO6, NAF1, NBEAL1, NCKAP1L, NDUFB10, NDUFB4, NDUFB6, NDUFB7, NDUFB9, NDUFS5, NDUFV1, NDUFV2, NECTIN2, NEXN, NNMT, NOLC1, NQO1, NRM, NT5DC3, NUMBL, OCRL, P3H1, P4HA2, PALLD, PARP12, PBDC1, PBXIP1, PDGFRB, PDIA4, PDLIM2, PDLIM3, PDLIM4, PDLIM5, PDLIM7, PDP1, PDPR, PFN2, PGGT1B, PIGR, PIK3C2A, PKP2, PLBD2, PLEKHA6, PLEKHO2, PLOD1, PLOD2, PLP2, PLS3, PLXDC2, PML, PODXL, POLR1B, POLR2C, PPA2, PPAT, PPP1R18, PPP2R5E, PPT1, PPWD1, PRAF2, PRELP, PRNP, PROCR, PRPS2, PRXL2B, PTK7, PTPRCAP, PTPRK, PURA, PYGB, PYGM, QKI, RAB1A, RAB3A, RAB3GAP1, RAB5A, RAB8B, RABAC1, RACGAP1, RASAL3, RB1, RBMXL1, RCN3, RELA, RFTN1, RHEB, RIPK1, RPA3, RPS6KA3, RRP7A, RSU1, S100A4, S100A7, SAMHD1, SARNP, SCIN, SCPEP1, SDC4, SEC61A1, SERPINB3, SERPINB5, SFXN3, SGCD, SGSH, SH3GL1, SIRT3, SLC12A2, SLC16A3, SLC35B2, SMS, SNRPD1, SNTB2, SNX1, SNX12, SNX18, SNX2, SNX3, SNX6, SOD2, SORBS3, SPARC, SPATA20, SPCS3, SRSF3, SRSF4, ST6GALNAC1, STAB1, STING1, SUMO2, SUN2, SURF6, TACC2, TACO1, TAGLN2, TBC1D2, TCIRG1, TGFB1I1, TGM2, THSD4, THY1, TJP2, TMEM109, TMEM119, TMEM43, TMX3, TNPO3, TNS1, TOR1AIP1, TOR1AIP2, TP53I11, TPBG, TPM4, TPP1, TRIM2, TSPAN8, TUBB4A, TWF2, TXN, TYMP, UBA6, UBR1, UGT8, USP11, VAT1, VCAN, VIM, VKORC1, VNN2, VTN, WIPF1

Column: 12014_2018_9192_MOESM5_ESM.xlsx-NR_vs_PR_TR-Unnamed_3
Caption: which were over-represented in NR and 143 in responders (PR + TR) (Additional file **5**)  Additional file 5: Table S5. Proteins differentially expressed between non-responders (NR) and responders (PR+TR)
Genes (269): AARS2, ABCC1, ABCC3, ACOX3, ACSS1, ACTG1, AFAP1, AFG2A, AGT, AHCYL2, AHSG, AMDHD2, ANAPC4, ANKS1A, ANXA2, AP1G1, AP1G2, APOA1, APOE, APOO, APPL2, ARF4, ARFGAP3, ARHGAP45, ARID1A, ARL1, ATM, ATP1A1, B3GALT5, B3GNT7, BAZ1A, BCAS1, BICDL2, BID, BLVRA, BPGM, BPIFA1, BPTF, CANT1, CARHSP1, CARS2, CASP14, CBFB, CBX3, CD14, CDK4, CEACAM7, CENPB, CFB, CHD1L, CISD1, CKAP4, CLTB, CNNM4, COG3, COG8, COL5A2, COPB2, CPA4, CPNE3, CROCC, CST4, CWF19L1, DACH1, DBNL, DDAH2, DDB2, DEK, DFFA, DHRS1, DNAJC9, DNM2, DSC1, DSG3, DSP, EDC3, EDF1, EMG1, ENDOD1, ENGASE, ERAL1, ERAP1, EXOSC2, EXOSC5, EXOSC6, EZR, FASTKD2, FCGR3A, FCHO2, FKBP11, FLII, FLNB, FMO5, GALNT1, GC, GCLC, GCNT3, GDI1, GIT1, GLS, GLTP, GNB1, GNPDA1, GOLM2, GTF3C4, GUCY1B1, GYS1, H1-10, H1-5, HACD2, HBA1, HBB, HBD, HBS1L, HNF4A, HNRNPA3, HPRT1, HSD17B2, IMMT, INF2, INPP5D, IREB2, ITGA3, ITM2C, IVL, IWS1, JUP, KLK1, KPNA3, KPNA6, KRT17, LAD1, LAP3, LDHA, LPCAT1, LSM14B, LUC7L2, MAN1A2, MAN2C1, MAP3K20, MAPRE1, MEST, METTL6, MGAT2, MGAT5, MT-CO3, MT-ND5, MTIF3, MUC4, MUC5B, MYO1A, NAE1, NAPG, NCBP1, NDUFA12, NDUFA13, NDUFB10, NDUFB4, NDUFB9, NDUFS2, NDUFV1, NECAP2, NEU1, NOS2, NSUN4, OGFR, PAPSS2, PARP4, PC, PCK1, PDCD6IP, PEA15, PEPD, PFDN1, PFDN2, PFN2, PGLYRP2, PKD1L1, PLA2G2A, PLEC, PODN, PPP4R1, PPT1, PRKAA1, PRKG1, PRKRA, PTGS1, PTPRF, QNG1, RAB10, RAB11B, RAB27A, RAB5C, RAB8A, RACGAP1, RBM15, RBP1, RCSD1, REXO2, RNASEH2A, RPL11, RPRD1B, S100A14, S100A16, SBSN, SCAMP2, SCPEP1, SDCBP, SDSL, SEC11A, SEC23IP, SEC31A, SEPHS1, SERPINB12, SERPINB3, SET, SF3B4, SIGIRR, SLC25A3, SLC25A33, SLC30A6, SLC44A2, SLC4A2, SLC4A4, SLMAP, SMARCA2, SMC4, SNRPF, SORL1, SPATA20, SPON1, SSB, ST6GALNAC6, STAT5A, SYPL1, TBC1D22A, TCF25, TF, TGM2, TGM3, THOP1, TIMM8A, TM9SF3, TMA16, TMED3, TMED9, TMPO, TNIK, TOR1A, TRAF2, TRMT10C, TRMT61A, TRPM4, TYMP, UBA2, UBA3, UBLCP1, UBXN1, VAT1L, VMP1, VPS52, WDR26, WDR46, XPO5, XPOT, YBX3, ZC3H18, ZG16, ZG16B

Column: 12014_2018_9192_MOESM6_ESM.xlsx-NR_PR_vs_TR-Unnamed_3
Caption: responders (PR + TR) (Additional file 5: Table S5). In the second case (2), 3**6**  Additional file 6: Table S6. Proteins differentially expressed between non-responders (NR + PR) and total responders (TR)
Genes (347): A2M, ACP5, ACSS1, ACTN1, ACTN4, AGL, AGRN, AIFM2, AK3, AKAP12, AKR1B1, ANTXR1, ANXA5, AP2S1, APCS, ARFGEF2, ARFGEF3, ARHGEF6, ARL8A, ARPC5, ASPH, ASPSCR1, ATL3, ATN1, ATP2B4, ATP5F1C, ATP6V1C1, BAG3, BASP1, BCAS2, BLVRB, BPGM, BRAT1, C17orf75, C1QA, C1QB, C1QC, C1S, CALD1, CALML3, CAV1, CAVIN1, CAVIN3, CBR4, CCDC90B, CCDC9B, CD163, CD163L1, CD59, CDHR5, CDKN2A, CEPT1, CES1, CHD1L, CHD8, CIAO1, CILP, CLCN3, CLDN3, CLIC4, CLU, CMSS1, CNN1, CNN3, CNP, COL1A1, COL1A2, CPD, CRMP1, CSE1L, CSRP2, CSTB, CTH, CTHRC1, CTPS2, CTSZ, CYB5R3, CYBC1, CYP2S1, DAB2IP, DBN1, DCN, DDX10, DDX24, DLG3, DMBT1, DOLK, DPYD, DPYSL2, DPYSL3, DUSP3, EBP, EHD2, EIF4G3, ELP1, EMILIN1, ENSA, EXOC4, FAM50A, FAM9B, FBLIM1, FBLN1, FBN1, FBN2, FBXO40, FBXO7, FERMT1, FHL2, FHL3, FKBP11, FKBP9, GAA, GANAB, GIGYF2, GLIPR2, GNAI2, GNB1, GPC1, GPC6, GPD1, GPX8, GYS1, H6PD, HBA1, HBB, HBD, HLA-B, HLA-DRA, HMGN1, HPRT1, HSD17B7, HSD17B8, ICAM1, ICAM3, IFIT1, IFT122, IGF2BP1, IGF2R, IGHMBP2, IKBIP, IL4I1, ILK, IPO7, IPO9, IRAG1, ITGA1, ITGA5, ITGAV, ITGB1, IYD, KANK2, KDSR, KLK10, LAMTOR1, LEMD2, LGALS1, LIMS1, LMCD1, LPCAT2, LPP, LRP1, LTA4H, LTBP2, LUM, MACROH2A2, MAGT1, MAP2K7, MARCKS, MB, MEPCE, METTL13, METTL3, MFAP2, MGAT1, MGAT5, MMP12, MPG, MRC2, MROH8, MRPS10, MSMO1, MSN, MTR, MXRA5, MYADM, MYL1, MYL9, MYLK, MYO1G, MYO6, MYOF, NCBP2AS2, NDUFA12, NDUFA13, NDUFA2, NDUFB10, NDUFB4, NDUFB6, NDUFB7, NDUFB9, NDUFS1, NDUFS2, NDUFS5, NDUFS6, NDUFV1, NDUFV2, NECTIN2, NEK7, NEXN, NID2, NNMT, NRM, NT5DC3, NTHL1, OCRL, P3H1, PALLD, PBDC1, PBXIP1, PDGFRB, PDLIM2, PDLIM3, PDLIM4, PDLIM5, PDLIM7, PGGT1B, PGK1, PIK3C2A, PLBD2, PLEKHA6, PLEKHO2, PLOD1, PLOD3, PLP2, PLS3, PML, POLR1B, POLRMT, PPAT, PPFIBP1, PPP1R18, PPWD1, PRAF2, PRELP, PRNP, PRPS2, PRSS8, PSAT1, PSPH, PTGES, PTK7, PTPRK, RAB31, RAB39A, RAB3A, RAB5A, RAB8B, RALGAPA2, RASAL3, REEP5, RELA, RFTN1, RHEB, RIPK3, RPL11, RPL7, RPS13, RPS25, RRP7A, S100A4, S100A7, SAMHD1, SCARB2, SDC4, SEC11A, SEC13, SEC23A, SEC61A1, SFXN2, SFXN3, SGCD, SGSH, SH3GL1, SH3GLB2, SLC12A2, SLC16A3, SMARCAD1, SMS, SNRPD1, SNTB2, SNX18, SNX3, SNX6, SOD2, SORBS3, SPCS3, SPN, SRPX2, SRSF2, SRSF4, STAB1, STAM2, STING1, STIP1, STRIP1, STRN, SUN2, SYNPO, TAGLN2, TBC1D2, TCIRG1, TERF2IP, TGFB1I1, THOP1, THSD4, THY1, TMEM109, TMEM119, TMPO, TMX3, TNPO3, TNS1, TOP2A, TOR1AIP1, TP53I11, TPBG, TPM1, TPM3, TPM4, TPP1, TRAPPC5, TRIM2, TRMT61A, TUBB4A, TXN, UBE3C, UBN1, UBXN6, VASN, VAT1, VCAN, VIM, VKORC1, VWF, WIPF1, XPO4, ZMIZ2

Column: 12014_2018_9192_MOESM2_ESM.xlsx-NR_vs_PR-Unnamed_3
Caption: From that, we were able to identify 40**2**  Additional file 2: Table S2. Proteins differentially expressed between NR and PR
Genes (374): AACS, AAMDC, ABCB8, ABCC3, ABLIM1, ACOT11, ACOX3, ACP2, AFG2A, AGO1, AGR2, AGT, AHCYL2, AHSG, AIP, AKR1C3, ALG11, ALG9, AMBP, ANXA2, AP1G1, AP1G2, AP1M1, AP2M1, AP2S1, APOA1, APOE, APOH, APPL2, ARF4, ARFGAP3, ARFGEF3, ARHGEF40, ARID3A, ARL1, ATP1A1, B3GNT7, BAZ1A, BCAS1, BICDL1, BID, BLVRA, BPGM, BPIFA1, BPTF, BTD, CA8, CALU, CANT1, CASP14, CBFB, CBX3, CBX5, CCDC80, CD14, CD177, CDK4, CEACAM7, CFB, CGN, CGNL1, CHD1L, CIAO1, CISD1, CKAP4, CKB, CLIC6, CLIP1, CLN6, CLTB, CMSS1, CNNM4, CNPY4, COG3, COG4, COMT, COPA, COPB2, COPS8, CPD, CPNE3, CPSF7, CRIP2, CROCC, CSRP2, CTCF, CTSH, CYRIB, CYSTM1, DACH1, DBNL, DBT, DDAH2, DDB2, DEK, DFFA, DHRS1, DHX32, DLG3, DNAJC8, DNM2, DSC2, DSG3, DSP, EDF1, EFEMP2, ELF3, ENDOD1, ENGASE, ENPEP, ENTPD1, EP400, EPM2AIP1, ERAP1, ERLIN2, EXOSC2, EXOSC5, EZR, FBLN1, FBLN2, FKBP11, FLII, FLNB, FMNL2, FMR1, FNBP1, GALNT7, GBP1, GBP2, GC, GCNT3, GDI1, GFPT1, GIT1, GLS, GLTP, GNPDA1, GOLGA1, GOLGA5, GOLM2, GPC1, GPC4, GPC6, GPT, GSK3B, GSTK1, GSTZ1, GTF3C4, GTF3C5, GUCY1B1, GZMK, H1-10, HACD2, HBA1, HBB, HBD, HDGF, HGD, HLA-A, HLA-DQA1, HMGB1, HSD11B2, HTRA2, ICAM1, IGFBP7, IL4I1, ILK, IMMT, IMPA2, INF2, INPP5D, INTS13, IQGAP1, IQGAP2, IRAG1, ISLR, ITGA3, ITIH4, JUP, KIF26A, KLK1, KRT17, LAD1, LAP3, LDHA, LEMD2, LGALS1, LIMA1, LNPEP, LSS, LTBP2, LY75, MACROH2A2, MAN1A2, MAN2A1, MAN2C1, MAP3K20, MCEE, MEPCE, MEST, METTL6, MFN2, MGAT2, MGAT5, MISP, MOCS3, MORN1, MT-CO3, MT-ND5, MTA2, MTA3, MUC4, MUC5B, MYH14, MYO1A, MYO5B, NAE1, NCBP2, NDRG3, NDUFA12, NDUFAF1, NDUFB4, NDUFB9, NECAP2, NEU1, NFIB, NIBAN1, NNT, NOS2, NQO1, NRF1, NSUN4, NUP35, NUTF2, OGFR, PAFAH2, PAPSS2, PCBP2, PDCD6IP, PDLIM4, PEA15, PELP1, PEPD, PFDN1, PFN2, PGLYRP2, PIN4, PIP, PKM, PLEC, PLEK, PLEKHO2, PML, PPT1, PRKAA1, PRKG1, PRKRA, PROCR, PTGS1, PTPN23, PYGB, QKI, QSOX1, RAB10, RAB11B, RAB1A, RAB27A, RAB4B, RAB5C, RAB8A, RBBP4, RBM15, RBP1, REXO2, RFX2, RIGI, RING1, RIPK1, RPA3, RPRD1B, S100A14, S100A16, S100A7, SCAMP2, SCEL, SCIN, SCPEP1, SDC2, SDCBP, SEC11A, SEC23IP, SEC31A, SERPINB3, SERPINB5, SERPINB7, SERPINF1, SET, SFN, SFXN3, SH3BGRL, SH3PXD2B, SLAIN2, SLC25A3, SLC25A33, SLC44A1, SLC44A2, SLC4A4, SMARCA2, SNX18, SNX2, SNX6, SOD2, SORBS3, SORL1, SPATA20, SSB, STAT1, STAT2, SUMO2, SYPL1, TACO1, TADA2B, TAPT1, TCF25, TGM2, TGM3, TM9SF3, TMA16, TMED3, TMED9, TMEM119, TMEM43, TMEM50B, TOR1A, TOR1AIP1, TPBG, TRAF2, TRIM23, TRMT10C, TRMT5, TRPM4, TSPAN1, TSPAN13, TSPAN8, TTC39A, TUBB, TUBB4A, TWF2, TYMP, UBA2, UBE3A, UBLCP1, UGT1A10, UGT2B15, UGT8, USP11, VMA21, VPS37B, VPS50, VPS52, WARS1, WDFY1, WIPF1, WIPF2, XPO5, XPOT, YBX3, YIF1A, YTHDC2, YWHAB, ZC3H18, ZG16B, ZNF22, ZNF503

Column: 12014_2018_9192_MOESM1_ESM.xlsx-Feuil1-Unnamed_2
Caption: to identify 402 differentially abundant proteins between the three groups of responders (Additional file **1**)  Additional file 1: Table S1. Proteins differentially expressed between NR, PR and TR
Genes (386): AACS, AAMDC, ACOX3, ACSS1, AFG2A, AGL, AGR2, AGRN, AGT, AHCYL2, AHSG, AK3, AKR1B1, ANAPC4, ANXA2, AP1M1, APCS, APOE, APPL2, ARF4, ARHGEF6, ARID1A, ARL8A, ARPC5, ASPH, ASPSCR1, ATL3, ATP1A1, ATP2B4, ATP5F1C, ATP6V1C1, B3GALT5, B3GNT7, BASP1, BCAS2, BLOC1S2, BLOC1S6, BLVRA, BPGM, BPIFA1, C1QA, C1QC, CALD1, CALML3, CASP14, CAV1, CAVIN1, CAVIN3, CBFB, CBR4, CD14, CD177, CDK4, CES1, CFB, CGNL1, CHD1L, CIAO1, CIRBP, CLCN3, CLIC4, CLIP1, CLU, CMSS1, CNN1, CNN3, CNNM4, CNP, CNPY4, COG3, COL1A1, COL5A2, COPS7A, COPS8, CPD, CPVL, CRIP2, CROCC, CSRP2, CST4, CTNNA1, CTSH, CYB5R3, CYBC1, CYGB, CYP2S1, CYSTM1, DAB2IP, DBN1, DBNL, DCN, DEK, DHRS1, DHX32, DLG3, DNAJC8, DNTTIP2, DPYD, DPYSL2, DPYSL3, DSC2, DSP, EBP, EHD2, ELP1, EMILIN1, ENDOD1, ENGASE, ENPEP, ENSA, ERBB2, EXOC4, EXOSC5, EZR, FBLIM1, FBLN1, FBLN2, FERMT1, FHL3, FKBP11, FKBP7, FKBP9, FLNB, FMO5, FNBP1, GALNT3, GBP2, GCNT3, GFPT1, GLIPR2, GLTP, GNAI2, GNB1, GNPDA1, GPC1, GPC6, GPT, GRB7, GTF3C4, GUCY1B1, GYS1, GZMK, HACD2, HARS2, HBA1, HBB, HBD, HIP1R, HLA-A, HLA-B, HLA-DRA, HMGCS1, HOOK1, HP1BP3, HPRT1, ICAM1, ICAM3, IFT122, IGF2R, IGHMBP2, IL4I1, ILK, IMMT, INF2, INPP5D, INTS13, IRAG1, ISLR, ITGA3, ITGA5, ITGA7, ITGAV, JUP, KANK2, KDSR, KRT17, LAD1, LAP3, LEMD2, LGALS1, LIMS1, LPCAT2, LPP, LRBA, LRP1, LTBP2, MACROH2A2, MAGT1, MAN1A2, MAP2K7, MCEE, MEST, METTL13, METTL3, MFAP2, MFF, MGAT2, MGAT5, MORN1, MPG, MRC2, MSMO1, MSN, MT-ATP8, MT-ND5, MTR, MUC4, MXRA5, MYADM, MYL1, MYL9, MYLK, MYO5A, NAE1, NDUFA12, NDUFA13, NDUFB10, NDUFB4, NDUFB6, NDUFB9, NDUFS1, NDUFS2, NDUFS5, NDUFS7, NDUFV1, NECAP2, NECTIN2, NEU1, NIBAN1, NQO1, NRF1, NRM, NSUN4, NT5DC3, OGFR, P3H1, PAFAH2, PALLD, PBDC1, PCK1, PDCD6IP, PDGFRB, PDLIM2, PDLIM3, PDLIM4, PDLIM5, PDLIM7, PFDN1, PFN2, PGGT1B, PGLYRP2, PHIP, PLBD2, PLEKHA6, PLEKHO2, PLP2, PML, POLR1B, POLR2C, PPAT, PPP1R18, PPT1, PRAF2, PRKAA1, PROCR, PTK7, PTPRCAP, PTPRK, PYGB, QKI, RAB10, RAB11B, RAB1A, RAB4B, RAB5A, RAB5C, RAB8A, RAB8B, RALGAPA2, RASAL3, RBBP4, RBMXL1, RBP1, REXO2, RFTN1, RHEB, RIPK1, RPA3, RPL11, RRP7A, S100A14, S100A16, S100A4, SAMHD1, SCAMP2, SCEL, SCIN, SCPEP1, SEC11A, SEC13, SERPINB3, SERPINB5, SERPINB7, SFN, SFXN3, SGCD, SH3GL1, SIRT2, SLC12A2, SLC16A3, SLC25A3, SLC25A33, SLC4A2, SLC4A4, SMC4, SMS, SNCA, SNTB2, SNX18, SNX3, SNX6, SORBS3, SORL1, SPATA20, SPON1, SRSF3, SSB, STAB1, STAT2, STING1, SYPL1, TACC2, TACO1, TAPT1, TBC1D2, TCIRG1, TF, TGFB1I1, TGM2, TGM3, THOP1, THY1, TJP2, TM9SF3, TMED3, TMED9, TMEM119, TMEM43, TMPO, TMX3, TNIK, TNS1, TOR1AIP1, TP53I11, TPBG, TPP1, TRAF2, TRAPPC5, TRMT10C, TRMT5, TRPM4, TSEN34, TSPAN8, TUBB4A, TWF2, TXN, TYMP, UBA2, UBLCP1, UGT8, USP11, VAT1, VCAN, VIM, VKORC1, VMA21, VNN2, VPS50, VPS52, WIPF1, WIPF2, YIF1A, YTHDC2, ZC3H18, ZG16B, ZNF22
